Paper: PMC7906903 (part 1 of 3)
Gene lists read by software from the paper's tables and supplementary files (Rummagene). Names were converted to human gene symbols, whatever the organism studied; row order is not kept.

Column: 41366_2020_716_MOESM2_ESM.xlsx-Gene_fusions-gene1
Caption: displayed a gene fusion event, compared to 7 of the lipoma samples (Supplementary Table **S3**)  Supplementary Table S3
Genes (18): ACER3, ATAD1, BRD2, CEP290, DCN, DGKZ, DNAJC9, EIF4A2, EPB41L3, FAM149B1, GPAM, HMGA2, KTN1, MATR3, MTBP, NCOA7, PPM1A, RNF213

Column: 41366_2020_716_MOESM2_ESM.xlsx-Gene_fusions-gene2
Caption: displayed a gene fusion event, compared to 7 of the lipoma samples (Supplementary Table **S3**)  Supplementary Table S3
Genes (15): AFF3, ARID5A, CEP290, CLTC, MNAT1, NDUFC2, NDUFC2-KCTD14, NF1, PRDX2, PSMB4, RB1, SLC26A11, SLF1, TAF2, TRDMT1

Column: 41366_2020_716_MOESM2_ESM.xlsx-DEG_all_samples-Gene_Symbol
Caption: displayed a gene fusion event, compared to 7 of the lipoma samples (Supplementary Table **S3**)  Supplementary Table S3
Genes (1590): AACS, AAGAB, ABCC1, ABCC4, ABHD14A, ABHD5, ABTB2, ACACA, ACADM, ACAP1, ACBD4, ACKR1, ACKR3, ACLY, ACOT9, ACOX3, ACP5, ACRBP, ACSL1, ACSS2, ACSS3, ACVR1C, ADA2, ADAM11, ADAM32, ADAM8, ADAMTS10, ADAMTS2, ADAMTS9, ADAMTSL2, ADAP2, ADCK1, ADCY7, ADCYAP1R1, ADGRE2, ADGRE5, ADGRG6, ADGRL2, ADH1B, ADISSP, ADPGK, ADPRH, ADPRHL1, AEBP1, AFF3, AGFG1, AGPS, AGT, AHCTF1, AIF1, AKAP19, AKR1C3, ALCAM, ALDH1A2, ALDH1L1, ALDH3B1, ALDH4A1, ALDOC, ALOX5, ALOX5AP, ALX4, AMACR, AMOTL1, AMPD3, ANGPT4, ANGPTL4, ANK2, ANKDD1A, ANKEF1, ANKRD53, ANTXR2, ANXA11, AOAH, AP1B1, APBB1IP, APMAP, APOBEC3A, APOBR, APOE, APOL4, ARAP2, ARHGAP22, ARHGAP30, ARHGAP4, ARHGAP42, ARHGAP45, ARHGAP9, ARHGEF10L, ARIH1, ARL11, ARL4C, ARMCX5, ARMH1, ARPC2, ARPC5, ARPIN, ARRB1, ARRB2, ARSK, ASAH1, ASGR2, ATG10, ATP10A, ATP1A2, ATP1B1, ATP6AP1, ATP6AP2, ATP6V1G1, AVPR1A, AXIN2, AZGP1, AZI2, B3GNT7, B4GALT5, BABAM2, BAG3, BANK1, BATF3, BAZ1B, BCAT1, BCL2A1, BCL6, BEX4, BIN2, BIRC3, BLNK, BMF, BMP2K, BMP5, BOK, BRI3, BTF3, BTK, C10orf143, C11orf21, C16orf54, C1QA, C1QB, C1QC, C1QL3, C1QTNF4, C1R, C1RL, C1S, C1orf162, C1orf198, C1orf53, C2, C2CD4B, C3AR1, C3orf70, C5AR1, C5AR2, C6orf89, C9orf72, CA2, CA3, CABCOCO1, CACUL1, CACYBP, CALCRL, CAPN1, CAPN6, CAPNS1, CAPRIN1, CARD9, CARS1, CASP3, CASP7, CASS4, CATSPER1, CBARP, CCDC3, CCDC66, CCDC88B, CCDC92, CCL13, CCL17, CCL18, CCL19, CCL22, CCL28, CCL4, CCL5, CCN5, CCNF, CCNYL1, CCR1, CCR5, CCR7, CD14, CD151, CD163, CD163L1, CD180, CD1C, CD200R1, CD209, CD22, CD244, CD248, CD28, CD2AP, CD300A, CD300E, CD300LB, CD300LF, CD300LG, CD302, CD33, CD37, CD3D, CD3E, CD4, CD48, CD5, CD52, CD53, CD7, CD72, CD74, CD84, CD86, CD8A, CD99, CD99L2, CDC42BPG, CDC5L, CDCP1, CDK15, CDKL5, CDKN2C, CEBPA, CECR2, CENPO, CEPT1, CERS4, CES2, CFAP20, CFAP57, CFD, CFH, CFP, CHAC1, CHCHD10, CHI3L1, CHIT1, CHURC1, CIART, CIITA, CIMIP2B, CIPC, CISH, CKB, CKMT2, CLDN4, CLEC10A, CLEC12A, CLEC3B, CLEC4G, CLEC7A, CLIP3, CLMN, CLN8, CLPTM1L, CLU, CMA1, CMYA5, CNTN3, COA1, COBL, COBLL1, COL27A1, COL6A2, COL6A6, COLEC11, COMT, COPG2, COPS2, COQ9, CORO1A, CORO2A, COTL1, CPA4, CPNE3, CPPED1, CPS1, CPT1A, CPVL, CPXM2, CR1, CREB3L1, CREM, CRISPLD2, CRLS1, CRYBB1, CSF1R, CSF2RB, CSF3R, CSMD1, CSNK2A1, CSPG5, CSRP2, CST3, CST7, CTIF, CTNNAL1, CTSB, CTSH, CTSL, CTSS, CTTNBP2, CTU1, CX3CL1, CXCL16, CYB561A3, CYB5A, CYBA, CYBB, CYC1, CYGB, CYP19A1, CYP1A1, CYP2D6, CYP4V2, CYP4X1, CYP4Z1, CYSLTR2, CYTH4, CYTIP, DAAM1, DAB1, DAB2, DACH1, DAG1, DAPK1, DAPP1, DBI, DBP, DCAF8, DDX11, DECR2, DEF6, DENND1C, DGLUCY, DHCR24, DHDDS, DHH, DHRS1, DHRS9, DIP2B, DLAT, DLEC1, DLGAP3, DMKN, DMRT2, DNAJC11, DNASE1L3, DNASE2, DNASE2B, DOC2B, DOCK2, DOCK3, DOK1, DOK2, DOK3, DOK4, DPEP1, DPEP2, DPT, DRAM1, DRAM2, DRC11, DROSHA, DSE, DTD2, DUSP14, DUSP4, DUSP6, DUSP7, DYSF, E2F3, EAF2, EBI3, ECHDC3, ECPAS, ECSIT, EEF1AKMT3, EEF2, EFHD2, EFNB1, EFNB2, EFNB3, EFTUD2, EGFL6, EIF3E, EIF4A2, EIF4EBP2, ELN, ELOVL6, ELOVL7, EMB, EMCN, EMID1, EML3, EMP1, ENOX1, ENPEP, EPB41L1, EPB41L4A, EPHB2, EPN2, ERC1, ERCC2, ERMN, ESR1, ETAA1, ETV1, ETV3, ETV5, EVA1A, EVI2A, EVI2B, EXT2, EYA1, EYA4, F13A1, FAABTP, FABP5, FADS1, FADS2, FAM110A, FAM13A, FAM149A, FAM161A, FAM171A1, FAM20A, FAM43A, FAM86B1, FANCE, FASN, FAT2, FAT3, FBLN2, FBLN5, FBXL4, FBXO27, FBXO46, FBXW4, FCER1G, FCER2, FCGBP, FCGR1A, FCGR2A, FCGR2B, FCGR3A, FCGRT, FCHO1, FCN1, FCN2, FCRL6, FERMT3, FGD2, FGD3, FGF1, FGF12, FGF2, FGF8, FGFRL1, FHL1, FHOD3, FIP1L1, FKBP15, FKBP4, FKBP5, FKBP7, FLNA, FLT3, FMN1, FMNL1, FNBP1L, FOLR2, FOXN2, FOXO1, FPR1, FPR3, FREM1, FRMD4B, FSIP2, FSTL1, FSTL3, FTL, FUBP1, FYB1, FZD8, GAA, GAB1, GABRB2, GALNT3, GAS6, GASK1B, GATM, GBA1, GBP2, GBP3, GBP5, GCC1, GCNT1, GCNT2, GFRA2, GGTA1, GHDC, GJA5, GJC1, GJC3, GLA, GLIPR1, GLIPR1L2, GLIS1, GLUL, GM2A, GMCL1, GMIP, GNA15, GNAI1, GNAQ, GNAS, GNG7, GNPTAB, GNS, GPAM, GPBP1L1, GPC1, GPD1L, GPHN, GPR132, GPR137B, GPR162, GPR183, GPR34, GPR62, GPR65, GPR68, GPRC5A, GPRC5B, GPSM3, GRB14, GREM1, GRHL1, GRIK3, GRK3, GRN, GSDMA, GSTM1, GTF2A1, GTF2F1, GTF2H5, GTF3C3, GTPBP10, GYPC, GYS1, GZMA, GZMH, H1-0, H2BC21, H2BC5, HADH, HAPLN3, HAUS4, HAVCR2, HCK, HCLS1, HDAC5, HDC, HDDC2, HDGF, HEATR3, HECW2, HERPUD1, HEXA, HEXIM1, HFE, HILPDA, HK3, HLA-DMA, HLA-DMB, HLA-DOA, HLA-DPA1, HLA-DPB1, HLA-DQA1, HLA-DQB1, HLA-DRA, HLA-DRB1, HLF, HMGB2, HMOX1, HNRNPA1, HNRNPDL, HNRNPR, HOOK2, HOXA5, HOXB4, HPD, HPGDS, HPS1, HRCT1, HRH1, HRH2, HS3ST1, HS3ST2, HSD11B1, HSD17B12, HSP90AA1, HSP90AB1, HSPA1B, HSPA6, HSPB8, HSPD1, HTRA1, ICE2, ICOSLG, IDNK, IFI30, IFITM10, IGF1, IGSF21, IGSF6, IKBKE, IKZF1, IL10, IL10RA, IL12RB1, IL12RB2, IL17RA, IL18, IL1R2, IL1RN, IL21R, IL24, IL2RA, IL2RB, IL2RG, IL4I1, IL6R, INHBB, INPP5B, INPP5D, INSYN1, INTS7, INTS9, IQGAP2, IQSEC1, IRAK3, IRF5, IRF6, IRS1, ISOC1, ITGAD, ITGAL, ITGAM, ITGAX, ITGB2, ITGB3BP, ITGB5, ITIH3, ITIH5, ITPK1, ITPKB, ITPKC, ITPRIPL1, IZUMO4, JAML, JCHAIN, JPH2, JRK, KATNB1, KCNA2, KCNA6, KCNAB2, KCND3, KCNIP3, KCNJ5, KCNMA1, KCNN4, KCTD10, KCTD2, KCTD3, KCTD6, KDM1A, KDM5B, KDR, KHDRBS1, KHDRBS3, KIAA0930, KIAA1217, KICS2, KIF17, KIF21B, KITLG, KLF15, KLHDC7A, KLHDC7B, KLHL25, KLHL29, KLHL33, KMT2C, KPNA2, KPNB1, KRT16, KRT5, KRT79, KYNU, LAIR1, LAMB1, LAMB2, LAMP1, LAPTM5, LARGE1, LAT2, LATS1, LBP, LCP1, LDB2, LDHC, LDHD, LENG9, LEP, LGALS12, LGALS2, LGALS3BP, LGALS9, LGI2, LGMN, LHCGR, LHPP, LILRA1, LILRA2, LILRA5, LILRA6, LILRB1, LILRB2, LILRB3, LILRB4, LILRB5, LIN7A, LOC102724594, LONRF1, LOX, LOXHD1, LOXL1, LOXL3, LOXL4, LPAR5, LPCAT1, LPIN1, LPL, LPXN, LRCH2, LRFN3, LRIG1, LRP1, LRR1, LRRC25, LRRC4, LRRC40, LRRC4C, LRRC61, LRRC8A, LSM6, LST1, LTBP2, LTC4S, LY86, LYN, LYVE1, LYZ, M1AP, MACROH2A2, MAGI1, MAMDC4, MAP10, MAP1LC3B, MAP2K3, MAP2K6, MAP3K5, MAP3K8, MAP7, MAPK7, MAPK8IP2, MARCHF1, MARCHF9, MARCO, MARK4, MATK, MATN4, MB21D2, MBOAT7, MCOLN1, MCOLN2, MCTP1, MDFI, MDH1, ME1, MED15, MED16, MED28, MEDAG, MEGF6, MEIS2, MERTK, METRNL, METTL27, MFSD1, MFSD12, MGAT1, MIB1, MID1, MID1IP1, MIER3, MILR1, MIS18BP1, MKX, MMAB, MMP15, MMP28, MMP9, MMRN1, MNDA, MOCS1, MOGAT2, MORN1, MOSPD2, MPC1, MPC2, MPDZ, MPEG1, MPP1, MPPE1, MR1, MRAP, MRAP2, MRC1, MRGBP, MRPL19, MRPS15, MRPS18A, MS4A14, MS4A4A, MS4A4E, MS4A6A, MS4A6E, MS4A7, MSC, MSH6, MSL1, MSL3, MSR1, MSTO1, MTARC2, MTG2, MTO1, MTSS1, MUC1, MUC4, MVP, MXRA8, MYB, MYBPC3, MYCBP2, MYCL, MYEOV, MYO10, MYO1B, MYO1C, MYO1F, MYO1G, MYO5A, MYO7A, MYO9A, MYOZ3, MYRIP, MYZAP, N4BP3, NAAA, NAALAD2, NAGA, NAGPA, NALCN, NANOS1, NAT14, NBPF15, NBPF3, NCEH1, NCF1, NCF2, NCF4, NCKAP1L, NCKAP5L, NCOR1, NDRG1, NDRG2, NDUFC2, NECAB2, NELL2, NES, NFAM1, NFKBID, NHS, NICOL1, NINJ1, NIPAL2, NKG7, NKIRAS2, NLN, NLRC4, NLRP3, NMT2, NMUR1, NOAZFP, NOD2, NOMO1, NOMO3, NOS2, NPAS2, NPC1L1, NPC2, NPIPB15, NPL, NPLOC4, NPM1, NPM3, NPR3, NPY1R, NPY5R, NQO1, NR1D1, NR1D2, NR2F1, NR4A3, NREP, NRIP1, NRP1, NRP2, NRROS, NSA2, NSF, NSMCE4A, NSUN7, NTNG2, NUAK1, NUDT21, NUP210, NUTM2A, NWD2, NXF3, NXPH4, OAS3, OGFR, OGG1, OLA1, OPN4, ORM1, ORM2, ORMDL3, OSBPL3, OSBPL6, OSCAR, OSER1, OSGIN1, OSM, OTUD7A, OXA1L, P2RX6, P2RY13, P2RY6, PABPC1, PACC1, PAIP2B, PAPSS2, PARVG, PATL2, PAX3, PBLD, PBXIP1, PC, PCDH12, PCDH17, PCDH19, PCK1, PCK2, PCM1, PCNX1, PCSK5, PCYT2, PDCD1, PDCD7, PDE4B, PDE8B, PDGFB, PDGFRB, PDHB, PDK1, PDK2, PDK3, PDLIM1, PECR, PEDS1, PER1, PER3, PEX11G, PEX6, PFKFB3, PFKFB4, PGAP3, PGRMC2, PHACTR1, PHF13, PHF3, PHGDH, PHLDA2, PHLDB3, PHLPP1, PI4K2A, PIAS4, PIGB, PIGT, PIK3AP1, PIK3CD, PIK3IP1, PIK3R1, PIK3R5, PILRA, PIPOX, PISD, PKIA, PLA1A, PLA2G15, PLA2G7, PLA2R1, PLAAT4, PLAC9, PLAU, PLAUR, PLB1, PLBD2, PLCB2, PLD3, PLD4, PLEK, PLEKHB2, PLEKHG5, PLEKHH1, PLEKHH3, PLEKHO1, PLIN4, PLSCR4, PLTP, PM20D1, PMEPA1, PNMA8A, PNPLA3, PODN, POLD2, POLD3, POSTN, POU2F2, PPA1, PPFIBP1, PPID, PPL, PPM1L, PPP1R16B, PPP1R1B, PPP1R3C, PPT1, PRAG1, PRAM1, PRCD, PRDX2, PREX1, PREX2, PRKCB, PROB1, PRRT4, PRSS36, PSAP, PSD4, PSMA4, PSMC4, PSMD1, PSRC1, PSTPIP1, PTAFR, PTEN, PTGS1, PTK2B, PTPN12, PTPN13, PTPN3, PTPN6, PTPN7, PTPRC, PTPRE, PTPRJ, PTPRO, PURA, PWWP2B, PXDC1, PYGL, PYROXD2, QSER1, QSOX1, QTGAL, RAB11FIP4, RAB15, RAB20, RAB31, RAB32, RAB3C, RAB6B, RAB7B, RABGAP1L, RABGGTA, RAC2, RAD21, RALGAPA2, RAMP1, RAMP3, RAPSN, RASGEF1B, RASGRF2, RASGRP3, RASGRP4, RASL10B, RASSF4, RASSF5, RASSF6, RBM38, RBM47, RBMX, REEP2, REEP4, RELT, RENBP, RERGL, RETREG1, RFTN2, RFXAP, RGCC, RGMB, RGS1, RGS10, RGS18, RGS19, RGS2, RGS3, RHBDD2, RHCG, RHOA, RHOB, RHOBTB3, RHOT1, RHOXF1, RMND1, RNASE1, RNASE6, RNF125, RNF135, RNF141, RNF144A, RNF144B, RNF166, RNF213, RNH1, RORB, RPL10A, RPL11, RPL14, RPL19, RPL23, RPL23A, RPL26, RPL29, RPL32, RPL36, RPL4, RPL5, RPS15A, RPS23, RPS25, RPS26, RPS27, RPS4X, RPS6, RPS6KA1, RPS8, RRP12, RSF1, RTN4R, RUBCNL, RUNX3, RYK, RYR1, S100A2, S100A8, S100A9, SAA1, SAA2, SAMD5, SAMSN1, SAP130, SASH3, SATB1, SBK1, SCAMP2, SCAMP5, SCD, SCGN, SCIMP, SCIN, SCN1B, SCPEP1, SDHB, SDS, SDSL, SEC16A, SECISBP2L, SELENOK, SELL, SELP, SELPLG, SEMA3B, SEMA3G, SEPTIN10, SERBP1, SERINC2, SERPINA1, SERPINB1, SERTAD3, SFT2D2, SFTPD, SFXN2, SH2B3, SH2D2A, SH2D3C, SH2D4A, SH3BP1, SH3RF3, SHMT1, SHTN1, SIDT1, SIDT2, SIGLEC1, SIGLEC10, SIGLEC7, SIGLEC9, SIK1, SIPA1L1, SIRAL2, SIRPB1, SIRPB2, SIX1, SIX4, SIX5, SKIC2, SLA, SLAMF7, SLAMF8, SLC11A1, SLC11A2, SLC15A3, SLC16A1, SLC16A3, SLC16A6, SLC17A9, SLC18B1, SLC20A2, SLC22A12, SLC22A3, SLC25A11, SLC25A22, SLC25A6, SLC27A2, SLC29A3, SLC2A11, SLC2A4, SLC2A5, SLC2A8, SLC35F1, SLC35F6, SLC37A2, SLC38A9, SLC39A11, SLC41A1, SLC43A2, SLC45A4, SLC46A3, SLC4A8, SLC66A3, SLC67A1, SLC6A8, SLC7A4, SLC7A7, SLC8B1, SLC9A7, SLCO1C1, SLCO2B1, SLK, SMAD1, SMAP2, SMARCC1, SMC3, SMDT1, SMIM3, SMN1, SMTNL2, SMYD2, SNAI1, SNAI2, SNAI3, SNCA, SNCG, SNRK, SNTB1, SNX3, SNX8, SOX5, SPAG1, SPARC, SPI1, SPINDOC, SPINK5, SPINT2, SPN, SPRED2, SPRY2, SPRY4, SPTB, SRA1, SRBD1, SRF, SRGAP3, SRGN, SRPX2, SSC4D, ST13, ST14, ST3GAL5, ST3GAL6, STAB1, STAP2, STAT1, STAT4, STK17B, STK26, STK38L, STK4, STOX1, STX2, STXBP1, STXBP2, SUMF1, SUMO3, SUSD5, SVBP, SVEP1, SYBU, SYCP2, SYK, SYNPO, SYT1, SYT17, TACR1, TACSTD2, TAF13, TAGAP, TALDO1, TAPBPL, TARS3, TASL, TBC1D10C, TBC1D15, TBC1D4, TBC1D8, TBKBP1, TBX15, TBXA2R, TBXAS1, TCF23, TCHH, TCIM, TCN2, TCP1, TCTA, TCTN3, TEAD2, TF, TFAP2C, TFCP2L1, TFEC, TFRC, TGFA, TGFB1, TGIF1, THBS2, THEMIS2, THRA, THRAP3, THYN1, TIFA, TIGIT, TIPE2, TKT, TLCD2, TLE6, TLR5, TLR7, TLR8, TM4SF18, TM7SF2, TMBIM4, TMC8, TMCO6, TMED9, TMEM132A, TMEM132C, TMEM163, TMEM176A, TMEM176B, TMEM187, TMEM204, TMEM25, TMEM80, TMPRSS13, TMSB4X, TNFAIP6, TNFRSF11A, TNFRSF1B, TNFRSF4, TNFSF14, TNFSF8, TNIP1, TNMD, TNN, TNRC6C, TNS2, TNS3, TOMM22, TOX3, TPGS2, TPM3, TPP1, TPSD1, TPST2, TPX2, TRAF3IP3, TRAK2, TRAPPC12, TRAPPC6A, TRDN, TREM1, TREM2, TREML1, TRHDE, TRIM14, TRIM24, TRIM4, TRIM41, TRIM50, TRIM55, TRIM6, TRIM63, TRPM2, TRPV4, TSC22D3, TSEN34, TSLIG3A, TSLP, TSPAN1, TSPAN15, TSPAN33, TSPAN4, TSPO, TTC38, TTC7A, TTLL7, TTYH3, TUBB2A, TUBB2B, TUBGCP5, TULP3, TWIST1, TYMP, TYROBP, TZMP1, UBASH3B, UBB, UBE2QL1, UBE3A, UBE4B, UBQLN4, UCHL1, UCK2, UGGT1, UIMC1, UNC119B, UNC5B, UNC93B1, UQCRC2, UQCRH, UQCRHL, USF1, USP13, USP2, USP28, USP30, USP5, UTS2B, UVRAG, UXS1, VAMP8, VARS2, VAV1, VCAM1, VEGFC, VENTX, VEZT, VGLL3, VLDLR, VMO1, VNN1, VOPP1, VPS18, VSIG4, WAS, WASHC1, WASHC2C, WASL, WBP2, WDFY4, WDPCP, WDR45B, WDR48, WDR6, WNT2B, WTIP, WWC1, WWP2, XCR1, XKR9, XPO1, XRCC1, XYLT2, ZBTB16, ZBTB2, ZBTB4, ZBTB42, ZC3H12D, ZC3H4, ZC3HAV1L, ZDHHC11, ZDHHC12, ZDHHC24, ZFAND1, ZFAT, ZFP62, ZFTA, ZMYND15, ZNF189, ZNF197, ZNF219, ZNF25, ZNF253, ZNF292, ZNF318, ZNF331, ZNF334, ZNF366, ZNF385C, ZNF391, ZNF541, ZNF559, ZNF644, ZNF664, ZNF671, ZNF676, ZNF74, ZNF764, ZNF780A, ZNF784

Column: 41366_2020_716_MOESM2_ESM.xlsx-DEG_HMGA2-fusion-Gene_Symbol
Caption: displayed a gene fusion event, compared to 7 of the lipoma samples (Supplementary Table **S3**)  Supplementary Table S3
Genes (320): AADAC, ACKR3, ACO1, ACSS3, ACVR1C, ADAMTS15, ADAMTS2, ADCY7, ADCYAP1, ADD2, ADH1A, ADH1B, ADRA2A, AFAP1L1, AFF2, AFF3, AGAP9, AGT, AIF1, ALDH1L1, AOAH, APOE, APOL4, ARHGAP30, ARK2C, ARL4C, ARRB2, ATF5, BCAT1, BDH1, BNIP3, C1QA, C1QB, C1QC, C1QTNF6, C3AR1, C5AR1, CA12, CA3, CACNA1G, CACNA2D1, CADM1, CALCRL, CBLN1, CCDC3, CCDC50, CCL13, CCND1, CCND2, CCNG2, CCR1, CD14, CD163, CD163L1, CD209, CD248, CD38, CD4, CD53, CD84, CDH20, CDKN1A, CDKN2A, CDKN2C, CH25H, CHCHD10, CHI3L1, CHI3L2, CIART, CILP, CISH, CLDN23, CLEC10A, CLIP3, CNRIP1, CNTN4, COL15A1, COL1A1, COL1A2, COL3A1, COL5A1, COLEC12, COLGALT2, COQ8A, CPA4, CRHBP, CSDC2, CSF1R, CTNNAL1, CXCL16, CXCR4, CYBB, CYP4B1, CYTH4, DAPK2, DBP, DDR1, DECR1, DEFB132, DEPP1, DHFR, DKK2, DNAH6, DOCK2, DOK2, DRAM2, DUOX1, EGFLAM, EGR2, EGR3, ELN, ENC1, ENPP1, EPB41L4B, EPB42, F13A1, F2RL3, F3, FADS1, FAM20A, FAM89A, FASN, FCER1G, FCGBP, FCGR2A, FCGR2B, FERMT3, FGD2, FGF2, FGFBP2, FGFRL1, FKBP5, FOLR2, FPR3, FSCN1, GABRE, GCAT, GFRA2, GFRA3, GLUL, GLYCTK, GNAI1, GPD1L, GPR88, GPT2, GRIN2B, HAND2, HCK, HEBP2, HLF, HMGB2, HMOX1, HOXA10, HOXB6, HPGDS, HR, IDH2, IGF1, IGF2BP2, IHO1, IL10, IL10RA, IL1RN, IL20RB, IMPDH1, INHBB, IRF5, ITGAM, ITGB2, JAK2, KBTBD11, KCNB1, KCND2, KIF19, KLHDC7A, LBP, LCP1, LDLR, LILRB3, LILRB4, LILRB5, LRRC37A2, LRRN4CL, LYVE1, LYZ, MAOA, MAP3K5, MARCHF1, MDH1, MEST, MET, MILR1, MMP9, MN1, MOCS1, MPDZ, MPEG1, MRC1, MRC2, MS4A4A, MS4A6A, MS4A7, MSC, MSR1, MXI1, MXRA5, MYEF2, MYEOV, MYMX, NABP1, NBPF3, NCALD, NCF2, NCF4, NCKAP1L, NET1, NHERF1, NIPSNAP3B, NPIPB2, NR4A3, NTNG1, NTRK3, OGFOD3, PAX3, PC, PCBD1, PCCA, PCLO, PDE11A, PDE3A, PDK2, PFKFB3, PHLPP1, PKNOX2, PKP2, PLCB2, PLCL1, PLEK, PLEKHO2, PLOD2, PLXNA1, POMZP3, POU2AF1, PPDPF, PPDPFL, PRND, PRRT4, PSAT1, PTGDS, PTPRC, PTPRD, RAI2, RBKS, RBPMS, RCL1, RGCC, RGL1, RGS2, RGS3, RIMS2, RPS26, RTN1, RUNX1, SCN1B, SEMA3E, SH3BP1, SH3PXD2A, SIGLEC1, SIK1, SIRAL2, SLA, SLC19A3, SLC27A2, SLC35F1, SLC35G2, SLC37A2, SLC38A3, SLC39A14, SLC6A8, SLC7A8, SLCO2B1, SMAD7, SNN, SPATA18, SPINK5, SPON2, SSC4D, ST14, STAB1, STC1, STK26, STON1, STOX1, STRADB, SYK, TBX5, TF, TFCP2L1, THEMIS2, THNSL2, THYN1, TLR5, TMTC1, TNFAIP6, TNFAIP8, TSPAN13, TTYH1, TTYH3, TUBB2A, TUBB2B, TXNIP, TYROBP, VEGFA, VGLL3, VMO1, VSIG4, VSTM2L, ZIC4, ZNF385A, ZNG1A
